Gene lists read by software from the paper's tables and supplementary files (Rummagene). Names were converted to human gene symbols, whatever the organism studied; row order is not kept.

Genes (645): ABCA6, ABCA9, ABHD2, ACSBG1, ACTB, ACTG1, ADAM10, ADAMTS14, ADAMTSL3, ADD1, ADGRB3, ADGRL3, ADIPOR2, ADSS2, AEBP2, AGO2, AGPAT4, AGTPBP1, AKT3, ALCAM, ALDH3A2, AMER2, ANAPC16, ANAPC5, ANK2, ANK3, ANKRD18A, ANKUB1, ANO4, APLP1, APOD, APOE, APOLD1, APOO, APP, ARAP2, ARFGEF3, ARGLU1, ARHGAP17, ARHGAP22, ARHGAP23, ARID1B, ARID4B, ARL17B, ARL6IP5, ARMH4, ARPP21, ARRB1, ASH1L, ASPA, ASTN2, ATG4C, ATP1B1, ATP2B1, ATP8A1, ATXN1, AUTS2, B2M, BAIAP2L2, BBS2, BBS9, BBX, BCAS1, BCAS3, BCAT1, BCL2, BCL2L1, BCL2L14, BIN1, BOK, C10orf90, C1orf122, CA2, CAB39L, CADM1, CADM2, CALM1, CAMK2D, CAMKMT, CBR1, CCP110, CD46, CD81, CD82, CD9, CDH12, CDH13, CDH20, CDH8, CDK17, CDK19, CDKAL1, CDKL1, CEP128, CEP170, CERCAM, CERS4, CHD7, CHD9, CIRBP, CKB, CLASP1, CLASP2, CLDND1, CLIC4, CLIP2, CLIP4, CLMN, CMTM5, CNDP1, CNOT2, CNP, CNTNAP4, COBL, COL18A1, COL19A1, COL4A5, COL9A2, COL9A3, CORO2B, CPEB2, CPEB3, CPM, CPOX, CPQ, CREB5, CREBBP, CREBRF, CRYAB, CSMD1, CSRP1, CST3, CTNNA1, CTNNA2, CTNND2, CUX1, CYP7B1, DCC, DDX24, DDX5, DENND1A, DENND5A, DEPTOR, DGKB, DIP2B, DIP2C, DISC1, DNAJB1, DNAJB2, DNM3, DOCK5, DPP10, DPYD, DPYSL5, DSCAML1, DST, DUSP16, DYNLL1, DYRK1A, EDIL3, EEF1A1, EEIG1, EFHD1, EFR3B, EHBP1, EID1, EIF1, ELF2, ELMO1, EMC10, EML2, ENDOD1, ENO4, ENOSF1, ENOX1, EPB41L2, EPHB2, EPN2, ERBB3, ERBB4, ERBIN, ERMN, EXOC6B, FAM13C, FAM171A1, FANCC, FBXO32, FCHSD2, FDFT1, FEZ1, FGFR2, FHIT, FIS1, FKBP5, FMNL2, FNBP1, FOLH1, FRMD4B, FRYL, FTH1, FTL, FTO, FUT9, FXR1, GAB1, GALNT13, GAPDH, GAS7, GATAD1, GDAP1, GFAP, GLDN, GLUL, GNAS, GPHN, GPM6B, GPR37, GRAMD2B, GREB1L, GREM1, GRIA2, GRIA4, GRID2, GRM3, GSN, GULP1, H3-3B, HAPLN2, HDAC9, HECW2, HEPACAM, HEPN1, HERC4, HHIP, HIBCH, HIP1R, HMGB1, HMGN1, HNRNPA2B1, HNRNPDL, HNRNPU, HS3ST5, HSP90AA1, HSPA2, HSPA5, HSPB1, HSPH1, IFIT3, IGF1R, INF2, INO80D, INSR, IRAK2, IRS2, ITFG1, ITGA2, ITM2A, ITM2B, ITPKB, ITPR1, JADE2, JAKMIP2, JAKMIP3, JAM3, JMJD1C, KANSL1, KANSL1L, KATNIP, KAZN, KCNH8, KCNIP3, KCNIP4, KCNJ10, KCNMB4, KCTD8, KDM4C, KIF5C, KIF6, KIRREL3, KLF9, KLHL24, KLHL3, KLHL32, KLHL4, KLK6, KMT2C, L3MBTL4, LAMA2, LAMP1, LANCL1, LDB3, LDLRAD3, LDLRAD4, LENG8, LGR4, LIFR, LIMA1, LINGO1, LPAR1, LPGAT1, LPP, LRIG1, LRP1B, LRP2, LRP4, LRP6, LRRC1, LRRC4C, LRRFIP2, LRRN1, LRRTM3, LRRTM4, LSAMP, LSS, LTBP1, MACROD2, MAG, MAGI2, MAL, MAML2, MAML3, MAN2A1, MAN2A2, MAP2K4, MAP4K5, MAPT, MARCKSL1, MBNL1, MBP, MCAM, MED13, MEGF10, MFF, MIB1, MICAL3, MKLN1, MOG, MPDZ, MPHOSPH8, MRPS6, MT-ATP6, MT-CO2, MT-CO3, MT-CYB, MT-ND1, MT-ND2, MT-ND3, MT-ND4, MT-ND5, MTDH, MTMR7, MVB12B, MYO5A, MYO9B, MYRF, MYRIP, NAALADL2, NALCN, NAPEPLD, NAV2, NBEA, NCAM1, NCAM2, NCKAP5, NCOA7, NDUFAF6, NECAB1, NEGR1, NENF, NFIA, NFIB, NFKB1, NFKBIZ, NKAIN2, NKX6-2, NLGN1, NPC1, NRDC, NRXN3, NSD3, NSMCE2, NT5DC1, NTM, NUFIP2, OLIG1, OMG, OPALIN, OSTF1, P3H2, PACS2, PALM2AKAP2, PAPOLA, PCDH9, PCGF5, PCP4, PCSK6, PDCD7, PDE10A, PDE4B, PDE5A, PDE8A, PDK4, PDS5A, PDS5B, PEBP1, PEX5L, PHACTR1, PHF21A, PHLDB1, PHLPP1, PIAS1, PIEZO2, PIGC, PIGH, PIK3C2B, PIP4K2A, PLA2G4C, PLCG2, PLCL1, PLEKHB1, PLEKHG3, PLEKHH1, PLLP, PLP1, PLPP4, PLPPR1, PMP22, PNN, POLR2F, PPFIA2, PPM1H, PPM1K, PPP1R14A, PPP1R9A, PPP2R2B, PPP2R3A, PRKCA, PRKCE, PRKCQ, PRKD1, PRKN, PRKX, PRMT2, PRRC2C, PSAP, PSD3, PTGES3, PTK2, PTMA, PTN, PTPDC1, PTPRJ, PTPRK, QKI, RAB11A, RAB30, RALGAPA2, RANGAP1, RAP1GDS1, RAPGEF3, RASA1, RASGEF1B, RASGRF1, RASGRP3, RBPJ, RELN, RETREG1, RGCC, RHOBTB1, RHOBTB3, RHOU, RIMS2, RNASE1, RNF130, RNF217, RNF220, RNH1, ROBO2, ROR1, RPL10, RPL11, RPL13, RPL14, RPL15, RPL19, RPL29, RPL30, RPL32, RPS15, RPS19, RPS23, RPS4X, RPS6KA5, RPS9, RSRP1, RTN1, RUFY3, S100B, SASH1, SCARB2, SCD, SCD5, SECISBP2L, SELENOP, SELENOW, SEM1, SEMA3B, SEMA3C, SEMA4B, SEMA4D, SEMA6D, SERF2, SERINC1, SERINC5, SFMBT2, SGIP1, SGK1, SGK3, SH3KBP1, SIK3, SIPA1L1, SIPA1L3, SLAIN1, SLC12A2, SLC22A23, SLC26A3, SLC27A6, SLC30A10, SLC31A2, SLC35E3, SLC39A11, SLC44A1, SLC48A1, SLC5A11, SLC6A15, SLC7A14, SLCO1A2, SLCO3A1, SLIT2, SMYD3, SNRNP70, SNX24, SOBP, SON, SORBS1, SORCS2, SORL1, SORT1, SPATA22, SPINT2, SPOCK3, SREBF1, SRP14, SRSF5, SRSF7, SSBP2, SSH2, ST3GAL5, ST3GAL6, ST6GALNAC3, STAG1, STIP1, STRN, SUMF1, SVEP1, SYNJ2, SYT11, TAF1D, TANC1, TBC1D5, TCF12, TCF4, TCF7L2, TCP11L2, TF, TIAM1, TIAM2, TJP1, TLE4, TMCC2, TMEM117, TMEM125, TMEM132C, TMEM144, TMEM63A, TMSB4X, TMTC2, TNRC6B, TOX3, TP53TG5, TPD52, TPT1, TRIM13, TRIM2, TRIM9, TSC22D4, TSEN15, TSLIG1, TTLL7, TUBA1A, TUBB4A, TULP4, TUT4, TXNIP, UBB, UBC, UBE2D3, UBE2R2, UBE4B, UHRF2, UMAD1, UNC5B, USP31, USP32, USP34, USP47, UTP23, VTI1A, VWA1, WDFY3, WSB1, WWOX, XPO1, XYLT1, YPEL2, YWHAQ, ZBTB16, ZBTB20, ZCCHC2, ZCCHC7, ZDHHC11B, ZDHHC20, ZEB2, ZER1, ZFAND3, ZFYVE16, ZKSCAN1, ZMYND8, ZNF302, ZNF483, ZNF521, ZNF536, ZNF565, ZNF652, ZSWIM6
Column: DataSheet2.XLSX-34-RFX3
Caption: Click here for additional data file

Genes (928): ABCA5, ABCB10, ABCB8, ABCD4, ABCE1, ACAA1, ACACA, ACBD6, ACER3, ACSL4, ACVR1B, ADAM22, ADAMTS16, ADAMTS19, ADARB1, ADARB2, ADCY2, ADGRL3, ADK, ADRA1A, AFF2, AGBL4, AGFG1, AGO2, AGTPBP1, AHCYL2, AHI1, AKAP11, AKAP7, AKAP9, ALDH1A2, ALK, ANAPC10, ANAPC7, ANK1, ANK2, ANK3, ANKAR, ANKRD12, ANKRD13A, ANKRD17, ANKRD18A, ANKRD26, ANKRD30B, ANKRD34B, ANKRD36, ANKRD36B, ANKRD36C, ANKS3, ANXA4, AP2B1, APC, ARHGAP20, ARHGEF11, ARL2BP, ARL6, ATF7IP2, ATG12, ATG2B, ATP11B, ATP1B1, ATP1B3, ATP2B2, ATP2C1, ATP6V1F, ATP8B1, B3GNT5, BAIAP2L2, BCAS3, BCAT1, BCKDHB, BCL11A, BCL11B, BEX1, BLTP1, BMPR1B, BOD1L1, BRD10, BRINP2, BRINP3, BRWD1, BTBD8, BZW2, C11orf58, C1orf21, C2CD3, C2CD5, C8orf34, C9orf72, CAAP1, CACNA1B, CACNB1, CADM2, CADPS, CALB1, CALM1, CAPN7, CAPRIN2, CASK, CBL, CCDC14, CCDC186, CCDC6, CCDC7, CCDC92, CCSER1, CCSER2, CCT3, CCT5, CDC14B, CDC42BPA, CDH10, CDH11, CDH12, CDH18, CDH7, CDH8, CDH9, CDK14, CDON, CELF2, CEP95, CES4A, CFAP20DC, CHD6, CHD9, CHGA, CHL1, CHN1, CHODL, CHPT1, CHRM2, CHRM3, CHSY3, CLCN3, CLINT1, CLOCK, CLTC, CLVS2, CMC2, CMTM8, CNKSR2, CNNM1, CNOT1, CNOT4, CNTN1, CNTNAP3, CNTRL, COBLL1, COG5, COL5A2, COPA, COPG2, COPS2, COQ8A, COXFA4, CPE, CPNE8, CPNE9, CRB1, CREG2, CROT, CSMD3, CSNK1A1, CTDP1, CTTNBP2, CWC27, CYB5R1, CYFIP2, CYGB, CYRIA, DAAM1, DAB1, DACH1, DACH2, DARS1, DCAF10, DCAF5, DCLK1, DCUN1D4, DDAH1, DDX1, DDX5, DENND1A, DENND1B, DGKG, DGKH, DGKI, DHX35, DHX36, DKK2, DLG2, DLGAP1, DLGAP2, DMD, DMXL1, DNAJB14, DNAJC10, DNAJC13, DNER, DOCK3, DOK6, DPYS, DST, DTWD2, DYM, DYNC1I1, DYNC1LI2, DYRK1A, DZIP3, E2F3, ECH1, ECI2, EDA, EDEM3, EEIG2, EFNA5, EHBP1, EIF1, EIF2AK4, EIF3F, EIF4G3, EIF5, ELAPOR2, ELAVL2, ELF2, ELMO1, ELOVL6, ELP4, EML5, ENAH, ENOPH1, ENTREP2, ENY2, EPB41L3, EPB41L5, EPHA4, EPHA5, EPHA6, EPS8, ERCC6L2, ERRFI1, ESYT2, ETFA, EXOC1, EXOC2, EXOG, EXT2, EYA3, FAF1, FAM120A, FAM120B, FAM149B1, FAM168A, FAM169A, FAM184A, FAM204A, FAM78B, FARP1, FBN1, FBN2, FBXL17, FBXO22, FCHSD2, FER, FERRY3, FHIT, FHL1, FMR1, FNDC3A, FNDC3B, FOCAD, FOXN3, FOXRED1, FRA10AC1, FRMD3, FRMPD1, FRRS1L, FRY, FSTL5, FUT9, FXR1, GABARAPL1, GABARAPL2, GABRA2, GABRB1, GALNT1, GALNT10, GALNT11, GALNT14, GALNT18, GAP43, GCA, GCLM, GDAP1, GDI1, GDI2, GFAP, GFOD1, GKAP1, GLCCI1, GLRA3, GLT1D1, GNAQ, GNB4, GNG4, GNPAT, GOLGA8B, GOLT1B, GPATCH2L, GPC6, GPCPD1, GPHN, GPM6A, GPR88, GPT2, GRAMD1B, GRB10, GRIA1, GRIA2, GRIA3, GRIK2, GRIN2B, GRM3, GSK3B, GSKIP, GTF2H2C, GUCY1A2, GXYLT1, GYG1, HCFC2, HCN1, HDAC8, HECA, HECW2, HERC1, HIBCH, HMGCLL1, HMGN3, HOMER1, HOOK3, HRH2, HS6ST3, HSD17B12, HSPA5, ICE1, IL6ST, INO80D, INPP4A, INPP5F, IPMK, IQCJ-SCHIP1, IREB2, ISCA1, JAK2, JAKMIP2, JAZF1, JMJD1C, KCNB2, KCNH7, KCTD16, KCTD8, KIAA0319, KIAA0319L, KIAA0825, KIAA1328, KIAA1549L, KIAA1958, KIF21A, KIF26B, KIF2A, KIFAP3, KLF12, KLHL13, KLHL4, KLRD1, KMT5B, KRIT1, KTN1, L3MBTL4, LACTB, LANCL2, LARP1B, LCOR, LDAH, LDHA, LDLRAD4, LGI1, LHFPL6, LHX6, LIG4, LIN52, LIN7A, LINGO1, LINGO2, LONP2, LPIN1, LPP, LRCH1, LRFN5, LRP2BP, LRP6, LRP8, LRPPRC, LRRC40, LRRC49, LRRC7, LRRTM3, LSAMP, LYST, MACO1, MAEA, MAGI2, MAN1A1, MAN1A2, MAOB, MAP3K4, MAP3K7, MAP4, MAPDA, MAPK1, MAPK10, MAPK8, MAPRE2, MARCHF11, MARCHF3, MARCHF4, MARCHF7, MARCKSL1, MARK1, MAX, MBD5, MBOAT2, MCF2L2, MCU, MCUB, MDGA2, MDH1, ME1, ME2, ME3, MED12L, MED21, MEST, METTL21A, MFN1, MGST3, MIA2, MIA3, MICU2, MICU3, MINDY3, MIPOL1, MLF1, MLLT10, MMAA, MMP16, MNT, MOB3B, MON2, MOSMO, MOV10, MPDZ, MPHOSPH6, MPHOSPH8, MRPL18, MRPL57, MSANTD3, MSH3, MTCL1, MTHFD1L, MTMR8, MTR, MTREX, MTUS2, MTX2, MYCBP2, MYO16, MYOM1, MYRFL, MYRIP, N4BP1, NAA16, NAA35, NAGPA, NALF1, NAP1L1, NAP1L4, NAV2, NAV3, NBEA, NBPF1, NBPF3, NCOA2, NCOA5, NDUFA12, NEGR1, NEK1, NEK10, NEK11, NELL1, NF1, NFIB, NFRKB, NHLRC2, NHS, NKAIN2, NKAIN3, NKRF, NKTR, NLGN1, NLK, NMD3, NOCT, NOS1, NOS1AP, NPAS3, NPEPPS, NRCAM, NRDC, NRG1, NRG2, NRSN1, NRXN1, NSD3, NSF, NSMCE2, NTM, NTN1, NTN4, NTRK2, NXPH1, NXPH2, ODR4, OGA, OLA1, OLFM3, ORC3, ORMDL1, OSBPL6, OSBPL8, OSGEP, OTOF, OTUD4, OXCT1, OXR1, PAK3, PAM, PANK3, PAPSS1, PARP1, PARP8, PATJ, PAWR, PCBP2, PCDH15, PCED1B, PCGF5, PCLO, PCM1, PCMTD1, PCNX1, PCNX2, PCNX4, PCP4, PDCD6IP, PDE10A, PDE1A, PDE3B, PDE4B, PDE4DIP, PDE7A, PDE7B, PDE8A, PDIA6, PDXK, PDZD8, PFDN2, PGP, PHACTR2, PHF1, PHF14, PHIP, PHKB, PIAS2, PIBF1, PICALM, PID1, PIGK, PIK3CA, PILRB, PIP5K1B, PJA2, PKIA, PKN2, PKP4, PLA2R1, PLAGL1, PLCB4, PLCH1, PLCXD3, PLEKHA5, PLEKHM3, PLGLB1, PLPPR1, PLPPR4, PMS1, PNMA2, PPFIA2, PPIA, PPM1B, PPP1R14C, PPP1R9A, PPP2R3C, PRKACB, PRKG1, PRMT2, PRP4K, PRPF40B, PSMA1, PSMD1, PSMF1, PTK2, PTPDC1, PTPN13, PTPN4, PTPRD, PTPRG, PTPRM, PTPRT, PUS7L, PWWP2A, R3HDM1, RAB28, RAB3B, RAB3C, RAB3GAP2, RAB3IP, RABGAP1L, RAF1, RALA, RALGAPA1, RALGAPB, RALGPS2, RALYL, RANBP17, RAP1GDS1, RASA2, RASAL2, RASGEF1B, RASGRF2, RBFOX2, RBM41, RBMS1, RBMS3, RCN2, RCOR1, REPS1, REV3L, RFX7, RFX8, RFXAP, RHEB, RHOBTB3, RHOQ, RICTOR, RIMS1, RIMS2, RIOK3, RIT2, RNF130, RNF150, RNF175, RNF19A, RNPC3, ROBO1, RORA, RP9, RPL19, RPL6, RPS6KA2, RPS6KA5, RPS6KC1, RSRP1, RSU1, RTL8C, RTN1, RTN4, RUVBL1, RYR2, SAMD12, SAMD3, SAMD4A, SAT1, SBF2, SCAF4, SCAPER, SCG2, SCLT1, SCMH1, SCN3A, SCN9A, SEC22A, SEC24B, SEC24D, SELENOS, SEMA3A, SEMA6A, SENP7, SERF2, SESN1, SETBP1, SETD2, SETX, SH3GLB1, SH3KBP1, SH3YL1, SHPRH, SIK3, SIPA1L1, SIPA1L2, SLC12A5, SLC12A8, SLC16A10, SLC16A14, SLC16A9, SLC18B1, SLC22A15, SLC24A2, SLC24A3, SLC25A11, SLC25A12, SLC25A36, SLC25A37, SLC26A3, SLC2A13, SLC2A6, SLC30A10, SLC30A9, SLC35F1, SLC36A4, SLC37A1, SLC44A5, SLC4A10, SLC4A8, SLC75A1, SLC7A9, SLC8A1, SLC9A6, SLCO3A1, SMC6, SMYD3, SNAP25, SNAP91, SNCA, SNTG2, SNX13, SNX24, SNX7, SON, SORBS2, SOS1, SOX6, SPAG1, SPATS2L, SPG11, SPIN1, SPOCK1, SPRED2, SS18L1, SST, ST6GALNAC5, ST7, STAM2, STAT4, STAU2, STMN2, STRBP, STRN3, STXBP1, STXBP5, STXBP5L, SUB1, SULT4A1, SUPT3H, SV2A, SWAP70, SYBU, SYN2, SYNDIG1, SYNPR, SYT1, SYT14, SYT16, SYTL2, TACR1, TAF1D, TANC2, TANK, TAOK3, TARBP1, TATDN3, TBC1D31, TBC1D4, TBCA, TBCD, TBCK, TCAF1, TCERG1, TCTN3, TENM1, TENM2, TENT5A, TET2, TEX15, TEX264, TGFBR1, THRB, THSD7A, TIMM23B, TLE4, TLK1, TLL2, TM9SF3, TMCC1, TMCC3, TMEM108, TMEM150C, TMEM232, TMEM74B, TMOD2, TNIK, TNRC6A, TNRC6C, TOR1AIP2, TOX, TOX2, TOX3, TP53BP1, TPK1, TRA2B, TRAK2, TRAPPC12, TRIM58, TRPC1, TRPC5, TRPC7, TSGA10, TSPAN3, TSPAN5, TTC14, TTC17, TTC3, UBE2E2, UBE2QL1, UBE3A, UBE3C, UBQLN1, UGGT2, UMAD1, UNC13B, UNC5C, UNC80, UQCRC2, USP15, USP20, USP32, USP40, USP45, USP47, UTRN, UVRAG, UVSSA, VAT1L, VEZT, VGF, VPS13C, VPS29, VPS41, VPS4B, VPS53, VPS8, VSTM2B, VWA8, VXN, WASF1, WDR17, WDR59, WLS, WNK2, WRN, WSB1, XKR4, XPA, XPO1, XPO4, XRN1, YWHAH, ZBED8L, ZBTB1, ZBTB11, ZBTB44, ZC3H12C, ZC3H14, ZCCHC7, ZDHHC17, ZDHHC2, ZFYVE9, ZNF248, ZNF385B, ZNF385D, ZNF429, ZNF431, ZNF439, ZNF518A, ZNF573, ZNF638, ZNF654, ZNF658, ZNF678, ZNF704, ZNF804A, ZNF804B, ZNF81, ZNF827, ZNRF2, ZRANB2, ZXDC
Column: DataSheet2.XLSX-35-SLC8A3
Caption: Click here for additional data file

Genes (1302): AASDH, ABCA10, ABCA2, ABCA5, ABCA9, ABHD17B, ABHD3, ABTB3, ACADL, ACADM, ACAP3, ACAT2, ACER3, ACO1, ACOT11, ACTR2, ACVR1C, ACYP2, ADAM32, ADAM33, ADAMTS17, ADAMTS20, ADAMTS6, ADAMTS9, ADCY1, ADCY2, ADGRB3, ADGRL1, ADGRL2, ADGRL3, ADK, AEBP2, AFAP1, AFF2, AFF3, AFTPH, AGBL3, AHI1, AKAP1, AKAP6, AKAP9, AKR1E2, ALCAM, ALDH5A1, ALK, ALS2, AMER2, AMH, ANAPC1, ANK2, ANKAR, ANKMY1, ANKRD11, ANKRD13A, ANKRD18B, ANKRD26, ANKRD28, ANKRD29, ANKRD30BL, ANKRD50, ANKRD6, ANKUB1, ANOS1, AP1G2, APC, APLP2, APOE, APOO, APPL2, AQR, ARAP2, ARFGAP3, ARFGEF2, ARFIP1, ARGLU1, ARHGAP24, ARHGAP29, ARHGAP42, ARK2C, ARL17A, ARMCX3, ARMCX4, ARPP21, ARSB, ARSG, ASCC2, ASNS, ASPH, ATF6B, ATF7IP2, ATG14, ATP10D, ATP1B1, ATP1B3, ATP2A2, ATP2B3, ATP5F1A, ATP5IF1, ATP5MJ, ATP5PB, ATP5PF, ATP6AP2, ATP6V1B2, ATP6V1D, ATP6V1H, ATP9B, ATR, ATRNL1, ATXN2L, AVIL, B2M, B3GLCT, BABAM2, BACH1, BACH2, BAIAP3, BBOF1, BCCIP, BCL11A, BCL2, BCL2L14, BCL6, BCL9, BCLAF1, BCLAF3, BDH1, BDP1, BEND6, BEST3, BEX1, BEX2, BEX3, BEX4, BICC1, BIRC6, BLTP3B, BMS1, BOD1L1, BRD10, BRINP3, C11orf58, C1QTNF7, C1orf159, C9orf153, CABCOCO1, CABLES1, CACNA1B, CACNA2D3, CACNG2, CACNG3, CACNG4, CADM1, CADM2, CADPS, CALCOCO1, CALM1, CALR, CAMK2A, CAND1, CASTOR2, CBR4, CC2D2A, CCDC171, CCDC191, CCDC192, CCDC66, CCDC7, CCDC82, CCDC88A, CCDC91, CCDC92, CCND3, CCPG1, CCSER2, CCT2, CD163L1, CD200, CDH10, CDH11, CDH13, CDH18, CDH20, CDH22, CDH4, CDH7, CDH9, CDKL2, CEBPZ, CELF5, CENPP, CEP162, CEP57, CEP68, CEP83, CEP97, CFAP161, CFAP221, CFAP61, CFAP70, CHCHD2, CHD1, CHD8, CHGA, CHGB, CHKA, CHL1, CHRM3, CHTOP, CLEC2L, CLHC1, CLIC2, CLIP2, CLMN, CLMP, CMC2, CMIP, CMTM8, CNKSR3, CNR1, CNTLN, CNTN1, CNTN3, CNTN5, CNTNAP2, CNTNAP3, CNTNAP3B, CNTNAP5, COA1, COBLL1, COG6, COL12A1, COL19A1, COL4A2, COL5A2, COLQ, COP1, COPB2, CORO6, COX4I1, COX5B, COX7C, CPLANE1, CPQ, CPVL, CREB5, CREBZF, CRELD2, CRLF3, CSAD, CSGALNACT1, CSMD1, CST3, CTNND2, CTSL, CTXND1, CUX2, CXXC4, CYB5D2, CYCS, CYFIP1, CYP2U1, CYP4V2, CYREN, CYYR1, DAB1, DARS1, DBT, DCAF10, DCC, DCX, DDIT3, DDX18, DDX24, DDX5, DDX50, DECR1, DELE1, DGKB, DGKG, DGKH, DGKI, DHDDS, DHFR, DHRSX, DHX29, DHX36, DIAPH2, DKK3, DLC1, DLEU7, DLG1, DLG2, DLG4, DLGAP2, DMD, DMGDH, DMXL1, DNAH9, DNAJB1, DNAJB2, DNAJC1, DNAJC10, DNAJC2, DNAJC24, DNM1L, DOC2B, DOCK11, DOCK3, DOCK4, DPH6, DPY19L2, DPYD, DRC4, DSCAM, DSTN, DTNA, DYNC1I2, DYNC2H1, DYNC2I1, DYNC2LI1, DZIP3, E2F3, ECHDC2, EFCAB6, EGFR, EID1, EIF1, EIF4A2, EIF4B, EIF5, ELAVL2, ELAVL4, ELMO1, ELOVL6, EMID1, EML1, EML2, EML5, EML6, ENOSF1, ENPP5, ENTPD3, ENTREP2, ENY2, EPB41, EPB41L4B, EPB41L5, EPHA3, EPHA4, EPHX2, ERBB4, ERC2, ERCC1, ERCC3, ERCC6L2, ERCC8, ERICH1, ERO1B, ESCO1, ESF1, ESRRG, ESYT2, ETFA, ETFDH, ETV6, EXOC1, EXOC4, EXOC6, EXOG, EXOSC10, EXT1, FABP5, FAF1, FAIM2, FAM135B, FAM184A, FAM228B, FANCM, FASTKD1, FBXL13, FBXL4, FBXL5, FDPS, FEZ2, FGD5, FGF12, FGF13, FGF14, FGF9, FGFR2, FILIP1L, FKTN, FLOT2, FLRT2, FLVCR1, FMNL2, FN3K, FNDC3A, FNIP2, FOXP1, FOXRED1, FRAS1, FRMD4A, FRMD4B, FRMD5, FRRS1L, FSTL5, FTH1, FTL, FYRD1, GAB1, GABRA4, GABRB2, GAD1, GAK, GALNT13, GALNT14, GALNT2, GALNTL6, GAP43, GAPDH, GBE1, GCC2, GFAP, GFM1, GIT1, GLMN, GLRA2, GLRA3, GLRX3, GNG2, GNL1, GOLGA4, GOLGA8A, GOLGA8B, GOLGB1, GOLIM4, GOLT1B, GOT1, GOT2, GPALPP1, GPATCH2, GPATCH2L, GPATCH8, GPCPD1, GPHN, GPLD1, GPR107, GPR137C, GPRASP3, GPT2, GREB1, GREB1L, GREM2, GRIA2, GRID1, GRIK1, GRIK3, GRIK4, GRIN1, GRIN2A, GRIN2B, GRIN3A, GRIP2, GRK5, GRM7, GRM8, GSTA4, GSTK1, GULP1, GUSB, H1-10, H3-3B, HAPLN1, HDAC9, HDX, HEATR3, HECTD2, HECW1, HELQ, HERC1, HERC2, HERPUD1, HFM1, HGF, HHIP, HIBADH, HINFP, HINT1, HIP1, HIVEP2, HLTF, HMGB1, HMGCR, HMGCS1, HMGN1, HMGN2, HMGXB4, HNRNPDL, HNRNPL, HNRNPLL, HNRNPR, HPCA, HPSE2, HS6ST2, HS6ST3, HSP90AA1, HSP90AB1, HSP90B1, HSPA1B, HSPA5, HSPB1, HSPBAP1, HSPD1, HSPH1, HTR1E, HUNK, HUS1, IARS1, IBTK, ICA1, ICA1L, ICE1, IDI1, IFNGR1, IFNGR2, IFT54, IGF2R, IGFBP5, IGSF21, IL1RAPL1, IL1RAPL2, IL7, IMMT, INF2, INO80D, INTU, INVS, IQCJ-SCHIP1, IRAK1BP1, ISCU, ITFG1, ITPKB, ITPR2, JAG1, JAK1, JAK2, JAZF1, JPH4, KANSL3, KCNAB1, KCNB1, KCNC2, KCND2, KCNIP4, KCNJ3, KCNJ6, KCNMB4, KCNQ1, KCNS3, KHDC4, KHDRBS2, KHDRBS3, KIAA0319L, KIAA0586, KIAA0930, KIAA1217, KIF21A, KIF26B, KIF9, KIFAP3, KIN, KIT, KLF12, KLF7, KLHL23, KLHL28, KLHL32, KMO, KMT5B, KNDC1, KPNB1, L2HGDH, L3MBTL4, LARP1B, LARS2, LDAH, LDB2, LDHB, LENG8, LEPR, LHFPL5, LIMCH1, LINGO1, LMBRD1, LMF1, LMO3, LMTK1, LONRF1, LPCAT2, LPGAT1, LPP, LRFN2, LRP4, LRRC1, LRRC2, LRRC39, LRRC4C, LRRC9, LRRCC1, LTBP1, LUZP2, LYPD6, LYPLAL1, LYSMD4, LZTS3, M6PR, MAGI1, MAGI2, MAK, MALT1, MAMLD1, MAN1C1, MAN2A1, MAP1LC3B, MAP3K2, MAP3K20, MAP3K5, MAPDA, MAPK8, MAPK8IP2, MAPRE2, MATCAP1, MAX, MBD5, MBNL2, MBOAT7, MBTPS1, MCTP1, MDH1, ME1, MECR, MED14, MED21, MEGF11, METAP1D, METTL24, METTL6, MFAP3, MFN1, MGAT4C, MGMT, MIB1, MICU1, MICU2, MIPOL1, MKRN3, MLH3, MMD2, MMP16, MOBP, MON2, MOXD1, MPC1, MPHOSPH8, MPHOSPH9, MPPED1, MRAP2, MRPS16, MRPS25, MSH2, MSH3, MSMO1, MT-ATP6, MT-ATP8, MT-CO1, MT-CO2, MT-CO3, MT-CYB, MT-ND1, MT-ND2, MT-ND3, MT-ND4, MT-ND4L, MT-ND5, MTCL2, MTDH, MTERF1, MTERF4, MTIF3, MTMR1, MTMR4, MTOR, MYCBP2, MYO16, MYO3B, MYO5B, MYO9A, MYRFL, MYRIP, MZF1, NAA15, NAALAD2, NAALADL2, NACA, NAGPA, NALF1, NARS1, NAV1, NAV3, NBEA, NBPF1, NCAPD3, NCBP3, NCKAP5, NDEL1, NDRG2, NDUFAF5, NDUFB9, NECAB1, NECTIN3, NEGR1, NEK1, NEK9, NELFCD, NELL2, NETO1, NEXMIF, NFE2L2, NFX1, NHS, NIN, NINL, NIPBL, NKAIN2, NKAIN3, NKTR, NKX2-1, NLGN4X, NMD3, NME4, NMNAT3, NMRK1, NNMT, NOPCHAP1, NOS1AP, NOXA1, NPAS3, NQO2, NRBP2, NRDC, NRG3, NRSN1, NRXN1, NRXN3, NSD3, NSMAF, NSUN3, NTM, NTRK2, NUDT5, NUP210, NUP54, NUS1, NXPH1, NXPH2, OBSL1, OCA2, ODR4, OGFOD3, OPCML, OPN3, OPRD1, ORC2, ORC3, ORMDL1, OSBPL10, OSBPL3, OSGEP, P4HA3, P4HTM, PAAF1, PACS1, PAK5, PAPPA, PARP8, PAXBP1, PBX1, PCBP3, PCCA, PCDH10, PCDH15, PCDH7, PCDH8, PCDH9, PCM1, PCNX4, PCP4, PCSK2, PDCD7, PDE1C, PDE3A, PDE4A, PDE4B, PDE5A, PDE7B, PDGFD, PDHA1, PDIA6, PDXDC1, PDXK, PDZD2, PDZD4, PDZRN3, PDZRN4, PEBP1, PEX1, PEX6, PGAM1, PGAP1, PGBD1, PGP, PGRMC1, PHACTR2, PHACTR3, PHC1, PHYKPL, PID1, PIEZO2, PIGB, PIK3C2A, PILRB, PITPNC1, PITRM1, PKN2, PKP2, PLCB1, PLCE1, PLCG2, PLCH1, PLCXD3, PLGLB1, PLPPR1, PLS1, PLS3, PLXDC2, PLXNA4, PLXNB1, PLXNC1, PMM2, PNISR, PNMA3, PNN, PNPLA6, POGZ, POM121, POU6F2, PPARGC1B, PPFIA3, PPIP5K2, PPM1L, PPME1, PPP1R10, PPP1R12B, PPP1R16B, PPP1R1C, PPP1R3E, PPP1R9A, PPP2R2B, PPP2R3A, PRELID2, PRIMPOL, PRKAG1, PRKAR1A, PRKCA, PRKD1, PRKG1, PRMT9, PRNP, PROS1, PROX1, PRP4K, PRPF6, PRR16, PRSS12, PSAP, PSMA3, PSME4, PTCD3, PTGES3, PTOV1, PTPN13, PTPN18, PTPN2, PTPRD, PTPRE, PTPRK, PTPRM, PTPRN, PTPRO, PTPRT, PTPRZ1, PUM3, PUS7L, PWWP2A, PXDNL, QRICH2, RAB11A, RAB18, RAB22A, RAB27A, RAB27B, RAB28, RAB6A, RALGAPA1, RALGAPB, RANGAP1, RAP1GAP, RAP1GAP2, RAPGEF3, RAPGEF4, RARB, RASGEF1B, RBFOX1, RBKS, RBM25, RBM39, RBM41, RBMX, RCOR3, RDX, REDIC1, REL, REV3L, RFLNA, RFTN1, RFX3, RFX7, RGS11, RGS17, RGS5, RGS6, RHBDD2, RHBDL2, RHOT2, RIC3, RIC8B, RIMKLB, RIMS2, RIPOR2, RMDN2, RMND1, RND3, RNF149, RNF175, RNF180, RNF220, RNH1, RNMT, RNPC3, ROBO2, RORA, RPAP2, RPGRIP1L, RPL14, RPL15, RPL23A, RPL24, RPL29, RPL30, RPL31, RPL35A, RPL37, RPL41, RPL5, RPL6, RPN1, RPS19, RPS23, RPS24, RPS27A, RPS4X, RPS6KA5, RPS7, RSPO2, RSRP1, RTF1, RUBCNL, RUNDC3B, RYR2, SAMD5, SANBR, SAP30, SARAF, SART3, SASH1, SAT2, SBF2, SCAF11, SCFD2, SCG2, SCGB2B2, SCLT1, SCMH1, SCML1, SDF4, SDK1, SEC23IP, SEC31A, SECISBP2, SEL1L, SEMA5A, SEMA5B, SEMA6D, SENP5, SENP7, SERINC1, SERPINB9, SERPINI1, SETBP1, SEZ6L, SFMBT2, SFXN4, SGCD, SGCZ, SGIP1, SGSM1, SH3BGRL, SH3BP5, SHC3, SHISA6, SHISA9, SHROOM3, SHTN1, SIAH3, SIL1, SIPA1L1, SIPA1L3, SLC19A2, SLC1A1, SLC24A2, SLC24A3, SLC24A4, SLC25A36, SLC25A37, SLC25A5, SLC26A3, SLC27A6, SLC2A13, SLC30A10, SLC30A5, SLC35D4, SLC35F1, SLC35F3, SLC35F4, SLC36A4, SLC4A3, SLC4A4, SLC5A4, SLC7A11, SLC7A8, SLC8A1, SLC8B1, SLC9A9, SLC9D1, SLCO5A1, SLIT2, SLITRK4, SMARCA2, SMCHD1, SMYD2, SMYD3, SNAP91, SNCAIP, SNRNP70, SNU13, SNX32, SON, SORBS1, SPAG16, SPARCL1, SPART, SPATA6, SPCS1, SPEF2, SPG11, SPIDR, SPIN3, SPMIP2, SPOCK3, SQLE, SRD5A3, SRM, SRP14, SRSF11, SRSF4, SRSF5, SRSF7, ST18, ST3GAL5, ST3GAL6, ST6GALNAC5, ST8SIA1, ST8SIA5, STAC, STARD4, STK3, STK33, STMN3, STRADB, STX3, STXBP5L, STXBP6, SUCLA2, SUCO, SULF1, SUMF1, SUPT7L, SUSD4, SUSD5, SVIL, SYCE1, SYCP2L, SYNPO2, SYNPR, SYT1, SYT14, TAF1D, TAF2, TARBP1, TATDN3, TBC1D1, TBC1D22A, TBCK, TCAIM, TCEAL2, TCF25, TCF4, TCTN1, TDRP, TEFM, TENM1, TENM4, TENT2, TENT5A, TERF1, TERF2IP, TEX15, TFG, TFRC, TGFBR3, THOC1, THRB, THSD4, THSD7A, TIMM23B, TIMP2, TIMP3, TLL1, TLL2, TM2D3, TMCC1, TMCO4, TMEM108, TMEM132B, TMEM132C, TMEM132D, TMEM14A, TMEM168, TMEM184B, TMEM184C, TMEM260, TMEM38B, TMEM64, TMSB4X, TMTC2, TMTC3, TNRC6A, TOGARAM1, TOGARAM2, TOM1L1, TOX2, TOX3, TPCN2, TPM3, TPT1, TPTE2, TRAF5, TRANK1, TRAPPC12, TRAPPC13, TRHDE, TRIM67, TRIM9, TRIO, TRIP11, TRMT11, TRMT9B, TRNT1, TRPC1, TRPC3, TRPC5, TSGA10, TSHZ1, TTC1, TTC14, TTC17, TTC3, TTC39B, TTI2, TUBB2A, TUBE1, TUT4, UBAP1, UBE2H, UBE3A, UBN1, UBXN4, UFL1, UHRF2, ULK3, ULK4, UNC13B, UNC13C, UNC5C, UPF3A, UPP2, UQCC2, UQCR10, UQCRH, USO1, USP53, VAT1L, VAV3, VCP, VEZT, VPS53, VPS54, VWC2, WASF1, WBP2NL, WDPCP, WDR12, WDR19, WDR27, WIF1, WIPF3, WSB1, WWP1, XPA, XPC, XPOT, XRRA1, YJU2B, YME1L1, YWHAZ, ZC3H15, ZC3H8, ZDHHC11, ZDHHC11B, ZDHHC14, ZDHHC21, ZEB2, ZER1, ZFPM2, ZFYVE16, ZMAT1, ZMYND11, ZNF133, ZNF146, ZNF155, ZNF195, ZNF197, ZNF224, ZNF248, ZNF251, ZNF273, ZNF345, ZNF420, ZNF429, ZNF439, ZNF44, ZNF516, ZNF518A, ZNF528, ZNF529, ZNF540, ZNF569, ZNF577, ZNF667, ZNF708, ZNF714, ZNF737, ZNF780B, ZNF782, ZNF804B, ZNF883, ZPBP, ZRANB2, ZRANB3, ZSCAN18, ZZEF1
Column: DataSheet2.XLSX-36-CNOT10
Caption: Click here for additional data file

Genes (1030): AAK1, ABCA1, ABCC4, ABCG2, ABHD3, ACACB, ACER2, ACSL4, ACSL5, ACTG1, ACTN1, ACTN4, ADAM15, ADAMTS9, ADGRF5, ADGRG6, AEBP2, AFDN, AFF1, AFF4, AGAP3, AGFG1, AGO2, AGPAT4, AHCYL2, AHSA1, AK3, AKT2, AKT3, AMMECR1, AMN1, ANAPC16, ANKRD11, ANKRD17, ANKRD29, ANKS1A, ANO2, ANO3, AP2A2, APOE, APOO, ARF5, ARFGEF2, ARHGAP23, ARHGAP26, ARHGAP29, ARHGAP5, ARHGEF12, ARID1B, ARID4B, ARID5A, ARID5B, ARIH1, ARL15, ARL17A, ARL5B, ARMH3, ARPC5, ARPP19, ARPP21, ARRB1, ASH1L, ASRGL1, ASXL1, ATF2, ATF3, ATF6, ATN1, ATOH8, ATP11A, ATP11C, ATP1B1, ATP1B3, ATP2B1, ATP2B4, ATP5F1E, ATP5MC1, ATP5MC2, ATP5MC3, ATP5MG, ATP5PF, ATRX, ATXN2, AZIN1, B2M, B4GALT5, BACE2, BAG3, BANP, BAZ2A, BBLN, BCAR1, BCL6, BCLAF1, BCR, BLTP1, BNC2, BNIP3L, BRAF, BRD4, BRI3, BRWD1, BTF3, BTG2, BTN3A2, BTNL9, C1GALT1, CA8, CAB39L, CABIN1, CACHD1, CADPS2, CALCRL, CALM1, CALY, CAMK2D, CAMK4, CAMKMT, CAMSAP2, CAMTA1, CARHSP1, CARMIL1, CBL, CBLB, CCDC107, CCDC85C, CCND3, CCNY, CCSER1, CCT4, CD63, CD74, CD81, CDC42SE2, CDC7, CDH11, CDH2, CDH20, CDK13, CDK19, CDR2, CECR2, CELF1, CENPX, CEP112, CEP170, CEP350, CERS4, CERS6, CGAS, CGNL1, CHCHD10, CHCHD2, CHD1, CHD2, CHD3, CHIC2, CHMP4B, CHORDC1, CHRNA5, CHST15, CKB, CLASP1, CLASRP, CLEC14A, CLIC2, CLIC5, CLIP2, CLK1, CLMN, CMIP, CMPK2, CMTM8, CNKSR3, CNOT12, CNTNAP3B, COG7, COL19A1, COL5A3, COMMD2, COPS8, CORO1C, COX4I1, COX7A2L, COX7C, COXFA4, CPD, CPEB2, CPEB3, CPNE8, CREB5, CREBBP, CREBRF, CRIM1, CRTC1, CRY1, CRYAB, CSDE1, CSGALNACT1, CSMD1, CSNK1A1, CST3, CSTB, CTIF, CTNNA3, CTSC, CUX1, CWF19L2, CXCL12, CYB5R3, CYCS, CYP39A1, CYTH1, DAD1, DCAF5, DCDC1, DCP1A, DCUN1D4, DDOST, DDX24, DDX3X, DDX5, DEAF1, DEGS2, DENND1A, DENND4A, DENND4C, DGKH, DGKI, DHRSX, DICER1, DIP2B, DIP2C, DISC1, DKK3, DLG1, DLGAP4, DMD, DNAJA4, DNAJB1, DNAJB2, DNAJB6, DNAJC5, DNM2, DOC2B, DOCK1, DOCK10, DOCK4, DOCK6, DPP10, DTNBP1, DUSP16, DYM, DYNLL1, DYNLT1, DYRK1A, EBF4, ECE1, ECI2, EEF1A1, EEF1B2, EFCAB3, EGFR, EGR1, EHD2, EHMT1, EID1, EIF1, EIF3D, EIF4EBP2, EIF4G3, EIF5, ELF2, ELL, ELL2, ELOVL5, EML1, EMP1, ENPP2, ENY2, EPB41L4A, EPS15, EPS8, ERBIN, ETV6, EVL, EWSR1, EXOC4, FAM117B, FAM13A, FAM193A, FAM219A, FAM222B, FAM227B, FAM241A, FANCC, FANCI, FAU, FBRSL1, FBXL7, FBXO11, FBXO31, FBXO42, FER, FES, FGF14, FGFR1, FHIT, FKBP4, FKBP5, FLOT2, FLVCR2, FMNL2, FNBP1, FNDC3B, FNTA, FOSL2, FOXK1, FOXK2, FOXN3, FOXO3, FOXP1, FRAS1, FRYL, FTH1, FTL, FURIN, FXR1, FYN, G3BP1, GABARAPL2, GALNT17, GALNT18, GATAD2B, GBE1, GCC2, GCLC, GCNA, GCNT2, GFAP, GIPC2, GLIS3, GLS, GMDS, GNA14, GNAQ, GNB1, GOLGA3, GOLPH3, GPBP1, GPCPD1, GPI, GPR85, GRIA3, GRK5, GSTK1, GYS1, H2AZ1, H3-3B, H4C3, HBP1, HDAC4, HEG1, HERC4, HERPUD1, HES1, HES4, HIBCH, HIF1A, HIF3A, HINT1, HIP1, HIPK3, HK1, HLA-A, HLA-B, HLA-C, HLA-DPA1, HLA-DRA, HLA-DRB1, HLA-F, HMBOX1, HMGCS1, HMGN1, HMGN2, HNRNPH1, HNRNPU, HP1BP3, HPCA, HSD17B12, HSD17B4, HSD17B7, HSP90AA1, HSPA4, HSPA4L, HSPB1, HSPB8, HSPD1, HSPE1-MOB4, HSPH1, HUWE1, HYAL2, ICA1, ID1, ID3, IER2, IFI16, IFI27, IFI6, IFIT3, IFITM3, IGF2BP2, IGFBP7, IL1RAPL1, IL3RA, IL4R, IL6R, INO80D, INPP5A, INSIG1, INSR, INTS3, IQCJ-SCHIP1, IQSEC1, IRAK2, IRF2, ISCA1, ISCU, ISG15, ITGA10, ITGA2, ITGAV, ITPKB, ITPKC, ITPR2, JADE1, JADE2, KANSL1, KAT2B, KAT6A, KCNIP4, KCNT2, KCTD8, KDM2A, KDM4B, KDM4C, KHDRBS1, KIAA1549, KIF13A, KIF13B, KIF1B, KLHL24, KLHL5, KMT2C, KMT2E, KPNA1, KPNA6, KRT10, KSR1, LAMA5, LARP4, LDB2, LDLR, LDLRAD3, LEMD3, LHFPL6, LINGO1, LMO2, LMTK1, LPP, LRBA, LRCH1, LRCH3, LRIG1, LRPAP1, LRRC1, LRRFIP1, LSM14A, LSM3, LYST, MACF1, MAF1, MAFF, MAGI1, MAGI2, MAMDC2, MAN1A1, MAN1A2, MAN1C1, MAN2A1, MAN2C1, MAP2K1, MAP2K7, MAP3K14, MAP3K3, MAPK10, MAPRE2, MARCHF3, MARCHF6, MARK3, MB21D2, MBD3, MBNL1, MBOAT7, MBP, MCF2L, MCTP1, MDH1, MED13, MED13L, MERTK, MFSD2A, MGAT5, MIB1, MIMS1, MIPOL1, MKLN1, MKNK2, MLKL, MOBP, MORC3, MORF4L1, MPDZ, MPHOSPH10, MPRIP, MRFAP1, MRPL51, MRPL57, MSI2, MSN, MSRA, MSX1, MT-ATP6, MT-ATP8, MT-ND2, MT-ND3, MT-ND4, MT-ND4L, MT2A, MT3, MYL12A, MYL12B, MYO9A, MYO9B, MYOF, NAA16, NAALADL2, NACA, NAV1, NBEA, NCKAP5, NCOR2, NDRG1, NDUFA12, NDUFA8, NDUFB2, NDUFB7, NDUFS5, NEBL, NECTIN2, NECTIN3, NEDD4, NEDD4L, NENF, NET1, NF1, NFAT5, NFATC2, NFATC3, NFIA, NFIB, NFIC, NFIL3, NHERF2, NHSL1, NIPBL, NOP10, NOP58, NOTCH1, NOVA2, NPAS2, NPAS3, NPEPPS, NPLOC4, NR2C2, NR3C2, NRF1, NRGN, NSD2, NT5C2, NTRK3, NUAK1, NUDCD1, NUDT4, NUFIP2, NUP98, NXN, OOEP, OPA3, ORMDL1, OSBPL10, OSBPL1A, OST4, P4HA1, P4HA2, PACS1, PAFAH1B1, PALMD, PANK2, PAPOLA, PARD3, PARD3B, PARP11, PARVB, PCBD1, PCCA, PCDH7, PCDH9, PCP4, PCSK1N, PDE1C, PDE8A, PDGFB, PDK1, PDS5A, PDS5B, PDZD2, PDZRN3, PEBP1, PELI2, PENK, PER1, PEX5L, PGK1, PGP, PGS1, PHF10, PHF21A, PHLPP1, PHPT1, PIAS2, PIGC, PIK3C2B, PIK3CA, PIP4K2A, PIP5K1C, PITPNA, PITPNB, PITPNC1, PITPNM2, PLCG2, PLEKHG1, PLEKHH2, PLK2, PLOD2, PLPPR4, PLXDC2, PNPLA6, POFUT4, POLE4, POMP, PON2, PPA2, PPDPF, PPIB, PPM1D, PPM1F, PPM1G, PPP1R10, PPP1R15A, PPP1R16B, PPP2R2A, PPP2R5C, PPP2R5E, PPP3CA, PPP6R3, PRKCA, PRKCB, PRKCE, PRKD2, PRKRIP1, PRKX, PRRC2B, PRRC2C, PSMA1, PSMA7, PSMB9, PTGES3, PTK2, PTMS, PTP4A2, PTPA, PTPN13, PTPN14, PTPN5, PTPRB, PTPRE, PTPRM, PTS, PUM1, PXN, QKI, RAB11FIP3, RAB1A, RAB27A, RAB7A, RAI1, RALGAPA2, RALGPS2, RAN, RANBP17, RANBP3, RANBP9, RANGAP1, RAP1B, RAPGEF1, RAPGEF2, RAPGEF4, RAPGEF5, RASA2, RASGEF1B, RB1CC1, RBAK-RBAKDN, RBM33, RBMS2, RBPJ, RBPMS, REEP5, REL, RERE, REX1BD, RFX3, RGCC, RHOJ, RNF115, RNF145, RNF152, RNF169, RNF19A, RNF217, RNF220, RNF24, RNF7, RNH1, ROCK2, RORA, RPH3AL, RPL10, RPL10A, RPL11, RPL14, RPL15, RPL18, RPL19, RPL23A, RPL24, RPL29, RPL30, RPL35A, RPL36AL, RPL41, RPL5, RPL6, RPL7A, RPL8, RPLP0, RPRD1A, RPS12, RPS13, RPS14, RPS15, RPS18, RPS19, RPS23, RPS24, RPS25, RPS26, RPS27A, RPS3, RPS3A, RPS4X, RPS6, RPS6KA2, RPS6KA3, RPS7, RPSA, RRAS, RRBP1, RREB1, RSAD2, RSRP1, RTN4, RTRAF, RUNDC3B, RUVBL2, RXRA, S100A10, S100A11, SAMD5, SAMD9L, SAP18, SASH1, SAT1, SAT2, SCAPER, SCARB1, SCG2, SCG5, SDCBP, SEC24B, SEC61B, SELENOM, SELENOS, SEMA6B, SERF2, SERPINH1, SESN3, SESTD1, SETD2, SF1, SFMBT2, SGPP2, SH3GL1, SHC2, SHROOM1, SIK2, SIK3, SIPA1L1, SIPA1L3, SKI, SKIL, SLBP, SLC16A1, SLC22A23, SLC25A29, SLC25A6, SLC26A3, SLC27A6, SLC2A1, SLC2A3, SLC30A10, SLC38A2, SLC3A2, SLC5A4, SLCO1A2, SLCO4A1, SLMAP, SMAD1, SMAD6, SMARCA2, SMARCA4, SMARCC1, SMIM19, SNAP23, SNU13, SNX1, SNX25, SNX3, SOD2, SORBS1, SORT1, SOX5, SPACA6, SPARCL1, SPATA6L, SPATS2, SPC25, SPCS1, SPIDR, SPNS2, SREBF1, SREBF2, SRI, SRP14, SRPK2, SRSF7, SSBP3, ST13, ST18, ST3GAL6, ST6GAL1, ST8SIA6, STAB1, STAG1, STAG2, STAT3, STAT5B, STAU2, STING1, STIP1, STK3, STK33, STK38, STOX2, STX8, SUB1, SUFU, SUGT1, SVIL, SYNJ2, SYTL4, TAC1, TAF1D, TANC1, TAOK1, TAPBP, TBC1D8, TBCD, TBL1XR1, TCF12, TCF4, TCF7L2, TGFB2, TGFBR3, THRB, THSD4, THY1, TIAM2, TIMP1, TJP1, TLL1, TMEM131, TMEM135, TMEM255B, TMEM47, TMEM59, TMEM87B, TMSB10, TMSB4X, TMTC2, TMTC4, TNFRSF10B, TNFRSF10D, TNFSF13B, TNRC6B, TNS1, TNXB, TOP6BL, TPD52L1, TPST2, TRIM26, TRIM56, TRIO, TRMT10C, TRPM7, TSHZ1, TSHZ2, TSLIG1, TSPAN14, TSPAN7, TTBK2, TTC7A, TTC7B, TTLL5, TTLL7, TTYH3, TUBA1A, TXNRD1, UBA6, UBAP2, UBB, UBE2D3, UBE2E1, UBE2H, UBE2J1, UBE2K, UBE2R2, UBE2Z, UBR1, UBR2, UBR4, UBR5, UBTD1, UCHL1, UGCG, UHRF2, UQCR10, USP32, USP34, USP48, USP53, USP6NL, VIM, VPS13C, VPS13D, VTI1A, WAC, WDFY1, WDFY3, WDPCP, WDR26, WNK1, WSB1, WWOX, WWP1, XAF1, XPO1, XRN2, YAP1, YPEL2, YY1, YY1AP1, ZBTB16, ZBTB20, ZBTB46, ZC3HAV1, ZCCHC2, ZCCHC24, ZFAND2A, ZFAND3, ZFP36L1, ZFYVE28, ZHX2, ZIC1, ZMIZ1, ZMYM2, ZNF148, ZNF22, ZNF302, ZNF385D, ZNF428, ZNF516, ZNF521, ZNF586, ZNF609, ZNF638, ZNF652, ZNF90, ZNRF1, ZRANB1
Column: DataSheet2.XLSX-37-PHF2
Caption: Click here for additional data file

Paper: PMC8554124 (part 8 of 20)
